Paper: PMC12826361
Gene lists read by software from the paper's tables and supplementary files (Rummagene). Names were converted to human gene symbols, whatever the organism studied; row order is not kept.

Column: f1000research-12-185383.nxml-Table_2-Probe_gene
Genes (13): CASP9 CDH1 CDKN1B FANCA H3-3B NFE2L2 NT5C2 PRF1 PTPRD RAC1 RFWD3 SDHB SMAD3
